Paper: PMC7178965
Gene lists read by software from the paper's tables and supplementary files (Rummagene). Names were converted to human gene symbols, whatever the organism studied; row order is not kept.

Column: 13058_2020_Article_1276.nxml--Gene_protein
Genes (16): ABCA1, ABCG1, APOA1, APOE, CAV1, CDH1, CDH2, FN1, GAPDH, HMGCR, LDLR, SCARB1, SNAI2, VIM, VLDLR, ZEB1
